Paper: PMC10225986
Gene lists read by software from the paper's tables and supplementary files (Rummagene). Names were converted to human gene symbols, whatever the organism studied; row order is not kept.

Column: fgene-14-1166831.nxml--Regulator
Caption: well as reversible disease conditions (Martinez De La Cruz et al., 2021) (Figure 2; **Table 1**)  m6A Modifying EnzymesMETTL3METTL14WTAPMETTL16RBM15VIRMAZC3H13FTOALKBH5YTHDF1YTHDF2YTHDF3YTHDC1YTHDC2HNRNPA2B1HNRNPCHNRNPGIGF2BPsPRRC2A
Genes (18): ALKBH5, FTO, HNRNPA2B1, HNRNPC, METTL14, METTL16, METTL3, PRRC2A, RBM15, RBMX, VIRMA, WTAP, YTHDC1, YTHDC2, YTHDF1, YTHDF2, YTHDF3, ZC3H13
